Gene lists read by software from the paper's tables and supplementary files (Rummagene). Names were converted to human gene symbols, whatever the organism studied; row order is not kept.

Genes (6): HOXA2, HOXB4, HOXC6, HOXC9, HOXD10, RPS18
Column: elife-37549-supp1.docx-3-Gene
Caption: algorithm error rates using the automated neuroepithelial image analysis algorithm and machine learning classifier (**Supplementary file 1**)  Image analysis data and reagent tables.Table S1 and S2 provide summary statistics on human vs. algorithm (i.e. the automated neuroepithelial image analysis algorithm and machine learning classifier) error rates. Table S1 reports analysis conducted on 300 μm diameter (0.071 mm2) circular tissue images, and Table S2 reports analysis conducted on 35 neuroepithelial tissue images selected randomly and distributed across all morphologies. Table S3 and S4 provide catalog and usage information for primary antibodies and QPCR primer sets used in this study

Paper: PMC6205811
